Gene lists read by software from the paper's tables and supplementary files (Rummagene). Names were converted to human gene symbols, whatever the organism studied; row order is not kept.

Genes (175): A1BG, ACMSD, ADAMTS5, AGR2, AJAP1, ALOX12, AMH, AQP4, AQP9, ARL11, ARL5C, ASCL3, BCL3, BHMT, BST1, C2CD4A, CAV1, CBX8, CCL25, CCL27, CCR9, CD1A, CD84, CDH12, CDHR3, CDKN2B, CDKN3, CDSN, CLPS, CLSTN2, COL4A2, COLGALT2, CREB3L1, CREB5, CSRNP1, CTF1, CYB5A, DEFB123, DHCR7, DOCK3, EDN2, EGR2, ENTPD3, FABP4, FAIM2, FCER2, FCRL6, FGF22, FHIT, FOSL1, FSTL3, FUCA2, GAPT, GFI1B, GIMAP6, GJB4, GLIPR1L2, GLIS2, GPRC5A, GREM1, GSTA1, HCN2, HIPK2, HMGA1, HSD17B1, HSD17B14, HTRA3, IDO2, IGSF5, IHH, IL17RB, IL20RB, IL6, KATNAL2, KCNIP1, KCNRG, KLK13, KLRC2, KRT222, KRT5, KRT86, LRRC23, MAPK13, MAPK8IP1, MCIDAS, MED25, MGARP, MT1E, MTUS2, MUSK, MYL10, NAV2, NDST4, NEFM, NMRK2, NSUN4, OTOA, PACS2, PACSIN1, PCP4, PDZK1IP1, PEX5L, PF4, PIANP, PLA2G1B, PLB1, PLPP7, POPDC1, POPDC2, POU6F2, PPARD, PRDM12, PRSS37, QRFP, RAPSN, RASAL1, REEP4, REP15, RETN, RIN3, RNASE1, ROPN1L, RTBDN, RUNX3, SERPINE1, SH2D1B, SH2D4A, SIRPA, SKA2, SLC25A22, SLC45A2, SLC47A1, SNTN, SOD3, SPATA3, SPATA32, SPHK1, SPRR3, SRD5A2, SSUH2, STMN2, STX1B, TAFA4, TBATA, TCEAL3, TFF2, TFF3, THEM5, TIAM1, TIAM2, TIGIT, TLR2, TMEM125, TMEM202, TMEM229B, TMEM69, TMEM82, TMEM89, TMEM92, TNNI3, TNP1, TRH, TRIM9, TTLL9, TUBAL3, ULBP3, UPK3BL1, USP2, VGLL1, VSTM1, WFS1, WNT5B, XIRP1, ZIM3, ZNF33B
Column: srep39398-s6.xls-DownGene2GO-QueryID; srep39398-s6.xls-DownGO2Gene-QueryID
Caption: Supplementary Table S6

Genes (176): A1BG, ACMSD, ADAMTS5, AGR2, AJAP1, ALOX12, AMH, AQP4, AQP9, ARL11, ARL5C, ASCL3, BCL3, BHMT, BST1, C2CD4A, CAV1, CBX8, CCL25, CCL27, CCR9, CD1A, CD84, CDH12, CDHR3, CDKN2B, CDKN3, CDSN, CLPS, CLSTN2, COL4A2, COLGALT2, CREB3L1, CREB5, CSRNP1, CTF1, CYB5A, DEFB123, DHCR7, DOCK3, EDN2, EGR2, ENTPD3, FABP4, FAIM2, FCER2, FCRL6, FGF22, FHIT, FOSL1, FSTL3, FUCA2, GADD45G, GAPT, GFI1B, GIMAP6, GJB4, GLIPR1L2, GLIS2, GPRC5A, GREM1, GSTA1, HCN2, HIPK2, HMGA1, HSD17B1, HSD17B14, HTRA3, IDO2, IGSF5, IHH, IL17RB, IL20RB, IL6, KATNAL2, KCNIP1, KCNRG, KLK13, KLRC2, KRT222, KRT5, KRT86, LRRC23, MAPK13, MAPK8IP1, MCIDAS, MED25, MGARP, MT1E, MTUS2, MUSK, MYL10, NAV2, NDST4, NEFM, NMRK2, NSUN4, OTOA, PACS2, PACSIN1, PCP4, PDZK1IP1, PEX5L, PF4, PIANP, PLA2G1B, PLB1, PLPP7, POPDC1, POPDC2, POU6F2, PPARD, PRDM12, PRSS37, QRFP, RAPSN, RASAL1, REEP4, REP15, RETN, RIN3, RNASE1, ROPN1L, RTBDN, RUNX3, SERPINE1, SH2D1B, SH2D4A, SIRPA, SKA2, SLC25A22, SLC45A2, SLC47A1, SNTN, SOD3, SPATA3, SPATA32, SPHK1, SPRR3, SRD5A2, SSUH2, STMN2, STX1B, TAFA4, TBATA, TCEAL3, TFF2, TFF3, THEM5, TIAM1, TIAM2, TIGIT, TLR2, TMEM125, TMEM202, TMEM229B, TMEM69, TMEM82, TMEM89, TMEM92, TNNI3, TNP1, TRH, TRIM9, TTLL9, TUBAL3, ULBP3, UPK3BL1, USP2, VGLL1, VSTM1, WFS1, WNT5B, XIRP1, ZIM3, ZNF33B
Column: srep39398-s6.xls-DownGene2GO-QuerySymbol; srep39398-s6.xls-DownGO2Gene-Symbol
Caption: Supplementary Table S6

Genes (225): A1BG, ABCC4, ACMSD, ADAMTS5, AGR2, AJAP1, ALOX12, AMH, AQP4, AQP9, ARL11, ARL5C, ASCL3, BCL3, BHMT, BST1, C22orf23, C2CD4A, C2CD4B, CAV1, CBX8, CCL25, CCL27, CCL3, CCL3L3, CCR9, CD1A, CD300C, CD84, CDH12, CDHR3, CDKN2B, CDKN3, CDSN, CLPS, CLSTN2, CNTFR, COL4A2, COLGALT2, COX6B2, CREB3L1, CREB5, CSRNP1, CTF1, CTSG, CYB5A, CYCS, CYP4B1, D2HGDH, DEFB123, DHCR7, DOCK3, EDN2, EGR2, EN1, ENTPD3, ERG28, ERH, FABP4, FAIM2, FCAR, FCER2, FCRL6, FGF22, FHIT, FIMP1, FOSL1, FSTL3, FUCA2, FXYD2, GADD45G, GAPT, GATD1, GFI1B, GIMAP6, GJB4, GLIPR1L2, GLIS2, GPRC5A, GREM1, GSTA1, H1-6, H2BW1, H3-3B, HCN2, HIPK2, HMGA1, HMGN1, HSBP1, HSD17B1, HSD17B14, HTRA3, IDO2, IFNA14, IFNW1, IGSF5, IHH, IL17RB, IL20RB, IL6, KATNAL2, KCNIP1, KCNRG, KIR3DL1, KLK13, KLRC1, KRT222, KRT5, KRT86, LRRC23, LSMEM1, MAPK13, MAPK8IP1, MCIDAS, MED25, MGARP, MT1E, MTUS2, MUSK, MYL10, MYL9, NAV2, NDST4, NEFM, NMRK2, NSUN4, OLR1, OR10G9, OR2M2, OR4F3, OR52D1, OR6N1, OR8H3, OTOA, PACS2, PACSIN1, PCP4, PDZK1IP1, PEX5L, PF4, PIANP, PINLYP, PIP, PLA2G1B, PLB1, PLPP7, POLR3F, POPDC1, POPDC2, POU6F2, PPARD, PRDM12, PRSS37, QRFP, RAPSN, RASAL1, REEP4, REP15, RETN, RIN3, RIPPLY3, RNASE1, RNASE6, ROPN1L, RPL22L1, RPL7L1, RTBDN, RUNX3, SERPINE1, SH2D1B, SH2D4A, SIRPA, SKA2, SLC25A22, SLC45A2, SLC47A1, SNTN, SNU13, SOD3, SPATA3, SPATA32, SPHK1, SPRR3, SRD5A2, SSU72, SSUH2, STMN2, STX1B, SYT5, TAFA4, TBATA, TCEAL3, TFF2, TFF3, THEM5, TIAM1, TIAM2, TIGIT, TLR2, TM7SF2, TMEM125, TMEM202, TMEM229B, TMEM69, TMEM82, TMEM89, TMEM92, TNNI3, TNP1, TRH, TRIM9, TTLL9, TUBAL3, UBTFL1, ULBP3, UPK3BL1, UQCRH, USP2, VGLL1, VSTM1, WFS1, WNT5B, XIRP1, ZIM3, ZNF33B
Column: srep39398-s6.xls-DownGene2GO-SubjectSymbol
Caption: Supplementary Table S6

Genes (88): ADAMDEC1, AGTR1, AIMP1, AK5, AKAP7, AKR1C3, AKR1E2, AMPH, ANGPT1, ASIP, ASPA, ATP6V0D2, BTG4, CA5A, CCL17, CCL7, CDC26, CDH7, CDKN1C, CEP70, CER1, CHL1, CRYM, CTTNBP2, CXCL14, DNAJC8, FATE1, FGB, FRA10AC1, GCG, GNB3, HINT1, HOXA10, HOXA9, HUS1, IDO1, IFI44L, IFT74, ITLN2, KRTDAP, LARP7, LUC7L3, LYZ, MAMDC2, MMP13, MNS1, MT-ND6, NPPA, NPVF, NTF4, NUCB2, NUDT8, P2RY13, PBLD, POLR3G, PPP1R17, PRLH, PTN, RAB39A, RAD51C, RMDN2, RPS6KC1, RSPO3, RTL1, RXFP3, SHISA8, SLC25A14, SLPI, SNCA, SNRPD1, SOCS1, TAC3, TCAP, TESC, TEX14, TIGD7, TLR8, TMEM161A, TMEM190, TMEM37, TMSB15B, TNFRSF13C, TRIM24, UPF3B, VNN1, ZNF300, ZNF660, ZP3
Column: srep39398-s6.xls-UpGene2GO-QueryID; srep39398-s6.xls-UpGene2GO-QuerySymbol; srep39398-s6.xls-UpGO2Gene-QueryID; srep39398-s6.xls-UpGO2Gene-Symbol
Caption: Supplementary Table S6

Genes (114): ADAMDEC1, AGTR1, AIMP1, AK5, AKAP7, AKR1C1, AKR1E2, AMPH, ANGPT1, ART5, ASIP, ASPA, ATP5MF, ATP6V0D2, BSPH1, BTG4, C19orf12, CA5A, CCL17, CCL3L3, CDC26, CDH7, CDKN1C, CEP70, CER1, CHL1, CHRNA7, CISD1, CRYM, CTTNBP2, CXCL14, CXCL2, DBI, DNAJC8, DNTTIP2, FATE1, FAU, FGB, FRA10AC1, GCG, GIMAP7, GLUD1, GNB3, GZMB, H2BC1, HINT1, HOXA10, HOXA9, HUS1, IDO1, IFI16, IFI44L, IFT74, ITLN2, KRTDAP, LARP7, LRRN1, LUC7L3, LYZ, MAMDC2, MMP13, MNS1, MT-ND6, MTRES1, NASP, NPPA, NPVF, NTF4, NUCB2, NUDT8, P2RY13, PAGE4, PBLD, PENK, POLR3G, PPP1R17, PTN, RAB39A, RAD51C, RAN, RIDA, RMDN2, RPL6, RPS15A, RPS3A, RPS6KC1, RSPO3, RTL1, RXFP3, SHISA8, SLC25A14, SLC7A5, SLPI, SNCA, SNRPD1, SOCS1, TAC3, TARDBP, TCAP, TESC, TEX14, TIGD7, TLR8, TMEM161A, TMEM190, TMEM37, TMSB15A, TNFRSF13C, TRIM24, UPF3B, VNN1, ZNF300, ZNF660, ZP3
Column: srep39398-s6.xls-UpGene2GO-SubjectSymbol
Caption: Supplementary Table S6

Genes (8): BCORL1, GDF5, KCNJ3, MED21, MYH15, NR0B1, NYAP1, ZNF300
Column: srep39398.nxml--Gene
Caption: with the highest k-core differences were selected from the network for confirmation by RT-PCR (**Table 4**)  Verification of gene expression changes by qRT-PCRNR0B1KCNJ3GDF5MED21XLOC_017093LOC101109655.1LOC101116211MYH15XLOC_001041NYAP1BCORL1C-JUNZNF300

Genes (250): AARD, ABCA10, ACAP1, ACIN1, ADAM33, ADAMTS4, ADGRB3, ADM, ADRA1B, AK5, AKAP7, AKR1E2, APOL5, ARID3C, ASB4, ASIC3, ASIP, ASPNAT, BAMBI, BHLHE22, BRINP3, C1QTNF12, C1QTNF2, CA4, CA5A, CABP1, CABP2, CALHM3, CALY, CAMK2N1, CAPN6, CARD11, CASP14, CCDC28B, CCL17, CCL7, CCNB1IP1, CCND1, CD19, CD28, CDC26, CDC42BPG, CDC42EP2, CDH19, CDH7, CDH9, CDK3, CHL1, CITED4, CLEC11A, CLEC1B, CLPSL2, CNMD, CNTN4, COL13A1, COL27A1, COLEC11, CRH, CRISP1, CRNN, CRYAA, CRYM, CSGALNACT1, CSN1S1, CST6, CTHRC1, CWF19L1, CXCL14, CXCL9, DIRAS2, DNAJC8, DPP10, DPYS, DUSP22, DUSP9, DYNLL2, EDDM3B, EEF1AKMT3, EFNA2, EGFL7, EGR1, EME2, EOMES, EPDR1, ERF, FABP7, FAM50A, FBXL19, FCGR1A, FOS, FOXO4, FOXR1, FRAT2, GAR1, GBP5, GCG, GDPD3, GLI1, GNB3, GSTA1, GTPBP3, HBEGF, HBZ, HDGF, HERC6, HNRNPH3, HNRNPR, HOXC9, HS3ST2, IDO1, IER3, IFI6, IFIT1, IFIT3, IL21, IL22RA1, IL27, JPH4, KHDC3L, KIF1A, KIF7, KMT5C, KRT71, KRTAP1-1, KRTDAP, LARP7, LGALS4, LGALS7B, LGI3, LIPG, LIPN, LMOD1, MAP7D2, MATN3, MESP2, MIA, MKX, MNS1, MOS, MPZ, MRPL19, MSRB1, MT-ND6, MTSS2, MX1, NASP, NAT10, NECAB3, NELFA, NELL1, NEUROG2, NIPAL1, NPM2, NPPC, NPTX2, NR1H4, NR4A1, NR4A2, NR4A3, NRBP2, NYAP1, OAS2, OSBPL7, OSM, P2RY1, P2RY13, PAX5, PELP1, PES1, PGF, PLA2G4B, PLAG1, PLEKHG4, PLP1, PODXL2, POLR3G, PPBP, PPFIA4, PPP1R17, PROCA1, PROP1, PRPF38B, PRPS1, PRRT1, PSMC3IP, RAB15, RAB35, RAX, RCOR2, RESP18, RFX5, RIGI, RIPPLY1, RNASEH2C, RND1, RNF112, RSAD2, RSPO2, RTL1, S1PR5, SELL, SFRP4, SGCZ, SHISA2, SHOX2, SKA2, SKOR1, SLC25A28, SLC26A3, SLC7A11, SLC9A5, SMPX, SNCA, SNRNP35, SNRPD1, SOX10, SOX11, SPRR1B, STON2, STX1B, SURF6, SYNM, SYTL5, TBX22, TCAP, TCHP, TEAD3, TEP1, TEX14, TLE2, TMEM233, TMPRSS4, TNFSF10, TNP1, TREM1, TRMT61B, TSHB, TSKS, TSPAN17, TSPYL2, UBXN1, UCN2, UXS1, WDR46, XPC, ZBP1, ZBTB4, ZNF19, ZNF500, ZP3
Column: srep39398-s4.xls-DownGene2GO-QueryID; srep39398-s4.xls-DownGene2GO-QuerySymbol; srep39398-s4.xls-DownGO2Gene-QueryID; srep39398-s4.xls-DownGO2Gene-Symbol
Caption: Supplementary Table S4

Genes (318): AADAT, AARD, ABCA10, ABCC4, ACAP1, ACIN1, ADAM33, ADAMTS4, ADGRB3, ADM, ADRA1B, AFP, AIMP1, AK5, AKAP7, AKR1E2, APOL3, APOL5, ARID3C, ASB4, ASIC3, ASIP, ASPNAT, BAMBI, BHLHE22, BRINP3, BSPH1, BST2, C19orf12, C1QTNF12, C1QTNF2, CA4, CA5A, CABP1, CABP2, CALHM3, CALY, CAMK2N1, CAPN6, CARD11, CASP14, CCDC28B, CCL17, CCL3L3, CCN1, CCNB1IP1, CCND1, CD19, CD28, CDC26, CDC42BPG, CDC42EP2, CDH19, CDH7, CDH9, CDK3, CFC1, CHL1, CISD1, CITED4, CLCF1, CLEC11A, CLEC1B, CLPSL2, CNMD, CNTN4, COL13A1, COL27A1, COLEC11, CRH, CRISP1, CRNN, CRYAA, CRYM, CSGALNACT1, CSN1S1, CST6, CTHRC1, CTRB1, CWF19L1, CXCL14, CXCL9, DBI, DDX11, DEFB123, DENR, DIRAS2, DNAJC8, DNTTIP2, DPP10, DPYS, DUSP22, DUSP9, DYNLL2, EDDM3B, EEF1AKMT3, EFNA2, EGFL7, EGR1, EME2, EOMES, EPDR1, ERF, FABP7, FAM50A, FAU, FBXL19, FCGR1A, FOS, FOXO4, FOXR1, FRAT2, GAR1, GBP4, GBP5, GBP6, GCG, GDPD3, GIMAP7, GLI1, GNB3, GSDMC, GSTA1, GSTM1, GTPBP3, GUCA2A, GZMB, H1-8, H2BC1, HBE1, HBEGF, HBZ, HDGF, HERC6, HIGD1A, HNRNPH3, HNRNPR, HOXC9, HS3ST2, IDO1, IER3, IFI16, IFI6, IFIT1, IFIT3, IL21, IL22RA1, IL27, ISG15, JPH4, KHDC3L, KIF1A, KIF7, KLF2, KMT5C, KRT71, KRTAP1-1, KRTDAP, LARP7, LGALS4, LGALS7B, LGI3, LIPG, LIPN, LMOD1, MAGEA8, MAP7D2, MATN3, MESP2, MIA, MKX, MNS1, MOS, MPZ, MRPL19, MSRB1, MT-ND6, MTHFS, MTSS2, MX1, NAP1L1, NASP, NAT10, NECAB3, NELFA, NELL1, NEUROG2, NIPAL1, NPM1, NPM2, NPPC, NPTX2, NR1H4, NR4A1, NR4A2, NR4A3, NRBP2, NYAP1, OAS3, OR10AD1, OR14A16, OR1J4, OR2T12, OR2V2, OR4E2, OR51D1, OR51F2, OR51G2, OR51M1, OR5AP2, OR6N2, OR8D4, ORM1, OSBPL7, OSM, P2RY1, P2RY13, PAX5, PELP1, PENK, PES1, PGA3, PGA4, PGF, PLA2G4B, PLAAT3, PLAG1, PLEKHG4, PLP1, PODXL2, POLR3G, PPBP, PPFIA2, PPP1R17, PROCA1, PROP1, PRPF38B, PRPS1, PRRT1, PSMC3IP, RAB15, RAB35, RAX, RBBP5, RCOR2, RESP18, RFX5, RIGI, RIPPLY1, RNASEH2C, RND1, RNF112, RPL31, RPS3A, RSAD2, RSPO2, RTL1, RUFY1, S1PR5, SELL, SET, SFRP4, SFTPD, SGCZ, SHISA2, SHOX2, SKA2, SKOR1, SLC25A28, SLC26A3, SLC7A11, SLC7A3, SLC7A5, SLC9A5, SMPX, SNCA, SNRNP35, SNRPD1, SOX10, SOX11, SPRR1B, STON2, STX1B, SURF6, SYNM, SYTL5, TBX22, TCAP, TCHP, TEAD3, TEP1, TEX14, TLE2, TMEM233, TMPRSS4, TMSB4X, TNFSF10, TNP1, TREM1, TRMT61B, TSHB, TSKS, TSPAN17, TSPYL2, UBD, UBXN1, UCN2, UXS1, WDR46, XPC, ZBP1, ZBTB4, ZFYVE28, ZNF134, ZNF19, ZNF500, ZNF778, ZP3
Column: srep39398-s4.xls-DownGene2GO-SubjectSymbol
Caption: Supplementary Table S4

Genes (267): ADAMTS14, ADAMTS5, ADCY7, ADGRE1, AHSP, AK8, ALOX5, AMDHD2, ANKH, AOAH, AP1M2, APOBEC4, AQP4, AQP5, AQP9, ARHGEF38, ARL11, ARL4C, ARL5C, ASCL3, BBOX1, BHMT, C5AR1, CA1, CA3, CA8, CAPS, CBLC, CCDC78, CCL26, CCNA1, CCR9, CD1A, CDA, CDH6, CDKN2B, CDS1, CDSN, CELA1, CELSR2, CIMAP1B, CLDN7, CLEC4E, CLEC7A, CLN5, CLPS, CLTRN, COL4A1, COL4A2, COLGALT2, COMMD6, CPT1B, CREG1, CRIP3, CRYGB, CSF2RB, CSTB, CTLA4, CYB561, DCAF10, DCDC1, DCDC2B, DEFB123, DNAH5, DNAH6, DNAJB13, DNALI1, DTHD1, DUSP29, EDN2, EHF, ENO4, ENPP4, ENTPD3, F2RL1, F5, FABP4, FDX2, FGF22, FGL1, FMNL1, FN1, FOXRED2, GALNT6, GAPT, GATA3, GDI1, GGPS1, GJB1, GK, GMNC, GPX1, GPX2, GRN, HIPK2, HK2, HK3, HTR1F, IFI30, IFNAR2, IGSF5, IL18R1, IL20RB, IL33R, ITGAM, ITGAX, KATNAL2, KCNC1, KCNK3, KCNRG, KCTD12, KCTD14, KRT5, KRT7, LAT2, LHB, LILRA6, LIMD1, LRRC23, MAK, MAPK15, MBNL3, MCC, MCIDAS, MEIG1, MSR1, MT1E, MT3, MUC12, MUC6, MUSK, MYB, MYBPHL, MYH9, NDP, NDST4, NEK11, NFAM1, NFYB, NMB, NME5, NME9, NMRK2, NSUN4, NSUN7, OLR1, OTOA, OVGP1, P2RX2, PACRG, PACSIN1, PAMR1, PCBD1, PIM2, PLA2G10, PLA2G1B, PLA2R1, PLCH1, PLEKHB1, POPDC1, POPDC3, PPP1R42, PRDM12, PRSS37, PTGER3, PTGFR, PTPA, PTPRN, QRFP, RAB25, RAB3IL1, RALGAPA2, RARRES1, RBP5, REP15, RETN, RHCG, RNF182, ROPN1L, RPL39, RPS3A, RSPH4A, RSPH9, RTP1, RUNX3, S100A1, S100A12, S100A2, S100B, SCTR, SELPLG, SERPINA1, SERPINB1, SERPINB5, SERPINE1, SGPL1, SIRPA, SKA2, SLC11A1, SLC16A12, SLC18A2, SLC20A2, SLC28A3, SLC2A5, SLC2A9, SLC38A12, SLC3A1, SLC43A2, SLC43A3, SLC44A4, SLC45A2, SLC46A3, SLC47A1, SLCO5A1, SOD3, SOX4, SPAG6, SPATA18, SPDEF, SPDYA, SPI1, SPINK4, SPINT1, SPP1, SPRR3, SST, ST14, STPG1, SYK, SYNDIG1, TBATA, TBXAS1, TCEAL3, TFEC, TFF3, TGFB1, TGM3, TIAM1, TLR2, TM4SF4, TMEM116, TMEM125, TMEM126B, TNFRSF18, TPD52L1, TPPP3, TREM2, TRH, TRIB1, TRIM9, TSNAX, TSNAXIP1, TST, TTLL9, TUBAL3, UBE2U, UPK1B, UTS2, VDAC1, VGLL1, VPS37C, WFDC2, WFS1, WNT2, XIRP1, XK, ZMYND10
Column: srep39398-s4.xls-UpGene2GO-QueryID; srep39398-s4.xls-UpGene2GO-QuerySymbol; srep39398-s4.xls-UpGO2Gene-QueryID; srep39398-s4.xls-UpGO2Gene-Symbol
Caption: Supplementary Table S4

Genes (331): ACKR4, ADAMTS14, ADAMTS5, ADCY7, ADGRE1, AHSP, AK8, ALOX5, AMDHD2, ANAPC15, ANKH, AOAH, AP1M2, APOBEC4, AQP4, AQP5, AQP9, ARHGEF38, ARL11, ARL4C, ARL5C, ASCL3, AZGP1, BBOX1, BHMT, C22orf23, C4BPA, C5AR1, CA3, CA8, CAPS, CBLC, CBR4, CCDC78, CCL26, CCL3, CCNA1, CCR9, CCT4, CD1A, CD1E, CD209, CD300C, CD36, CDA, CDH6, CDKN2B, CDS1, CDSN, CELA1, CELSR2, CIMAP1B, CIMAP3, CLCA1, CLDN7, CLEC2D, CLEC4E, CLEC7A, CLN5, CLPS, CLTRN, CNTRL, COL4A1, COL4A2, COL8A1, COLGALT2, COMMD6, CPT1B, CREG1, CRIP3, CRYGB, CSF2RB, CSTB, CTLA4, CYB561, CYP26B1, DCAF10, DCDC1, DCDC2B, DEFB103A, DEFB123, DNAH5, DNAH6, DNAJB13, DNALI1, DTHD1, DUSP29, EDN2, EHF, ENO4, ENPP4, ENTPD3, EPPIN, ERH, F2RL1, F5, FABP4, FCAR, FDX2, FGF22, FGL1, FMNL2, FN1, FOXRED2, FXYD2, FZD3, GALNT6, GAPT, GDI1, GGPS1, GJB1, GK, GLRX5, GMNC, GPX1, GPX2, GRN, H1-6, H3-3B, HIGD1A, HIPK2, HK2, HK3, HLA-DQA1, HPRT1, HTR1F, IFI30, IFNAR2, IGSF5, IL18R1, IL20RB, IL33R, ITGAM, ITGAX, KATNAL2, KCNC1, KCNK3, KCNRG, KCTD12, KCTD14, KRT5, KRT7, LHB, LILRB3, LIMD1, LRRC23, MAFB, MAK, MAPK15, MBNL3, MCC, MCIDAS, MEIG1, MIS12, MSR1, MT1E, MT2A, MT3, MUC12, MUC6, MUSK, MYB, MYBPHL, MYH9, MYL9, NDP, NDST4, NEK11, NFAM1, NFYB, NMB, NME5, NME9, NMRK2, NSUN4, NSUN7, OLR1, OR10C1, OR2M2, OR4F3, OR52D1, OR5W2, OTOA, OVGP1, P2RX2, PACRG, PACSIN1, PAMR1, PCBD1, PCSK1, PIM2, PLA2G10, PLA2G1B, PLA2R1, PLCH1, PLEKHB1, POLR3F, POPDC1, POPDC3, POU3F4, PPHLN1, PPM1A, PPP1R42, PRDM12, PRSS37, PTGFR, PTPA, PTPRN, QRFP, RAB25, RAB3IL1, RALGAPA2, RARRES1, RBP5, REP15, RETN, RHCG, RIMS2, RNASE6, RNF182, ROPN1B, ROPN1L, RPL22L1, RPL23, RPL36A, RPL39, RPL7A, RPS3A, RPS6, RSPH4A, RSPH9, RTN1, RTP1, RUNX3, S100A1, S100A12, S100A2, S100A9, S100B, SCTR, SEC61B, SELPLG, SENP6, SENP8, SERPINA1, SERPINA12, SERPINB1, SERPINB5, SERPINE1, SGPL1, SIRPA, SKA2, SLC11A1, SLC16A12, SLC18A2, SLC20A2, SLC28A3, SLC2A5, SLC2A9, SLC38A12, SLC3A1, SLC43A2, SLC43A3, SLC44A4, SLC45A2, SLC46A3, SLC47A1, SLC7A8, SLCO5A1, SNU13, SOD3, SOX4, SPA17, SPAG6, SPATA18, SPDEF, SPDYA, SPI1, SPINK4, SPINT1, SPMIP6, SPP1, SPRR3, SST, SSU72, ST14, STMND1, STPG1, SYK, SYNDIG1, TBATA, TBXAS1, TCEAL3, TEKT1, TEKT4, TFEC, TFF3, TGFB1, TGM3, TIAM1, TLR2, TM4SF4, TM9SF2, TMEM116, TMEM125, TMEM126B, TNFRSF18, TPD52L1, TPPP3, TREM2, TRH, TRIB1, TRIM9, TSNAX, TSNAXIP1, TST, TTLL9, TUBAL3, UBE2U, UPK1B, UTS2, VDAC1, VGLL1, VN1R4, VPS37C, WFDC2, WFS1, WNT2, XIRP1, XK, ZMYND10
Column: srep39398-s4.xls-UpGene2GO-SubjectSymbol
Caption: Supplementary Table S4

Genes (158): A1BG, ACMSD, ADAMTS5, AGR2, AJAP1, ALOX12, AMH, AQP4, AQP9, ARL11, ARL5C, ASCL3, BCL3, BHMT, BST1, CAV1, CBX8, CCL25, CCL27, CCR9, CD1A, CD84, CDH12, CDHR3, CDKN2B, CDKN3, CDSN, CLPS, CLSTN2, COL4A2, COLGALT2, CREB3L1, CREB5, CSRNP1, CTF1, CYB5A, DEFB123, DHCR7, DOCK3, EDN2, EGR2, ENTPD3, FABP4, FAIM2, FCER2, FGF22, FHIT, FOSL1, FSTL3, FUCA2, GAPT, GFI1B, GJB4, GLIS2, GPRC5A, GREM1, GSTA1, HCN2, HIPK2, HMGA1, HSD17B1, HSD17B14, HTRA3, IDO2, IGSF5, IHH, IL17RB, IL20RB, IL6, KATNAL2, KCNIP1, KCNRG, KCTD14, KLK13, KLRC2, KRT5, KRT86, LRRC23, MAPK13, MAPK8IP1, MCIDAS, MED25, MGARP, MT1E, MUSK, NAV2, NDST4, NEFM, NMRK2, NSUN4, OTOA, PACS2, PACSIN1, PCP4, PEX5L, PF4, PIM2, PLA2G1B, PLB1, PLPP7, POPDC1, POPDC2, POU6F2, PPARD, PRDM12, PRSS37, QRFP, RAPSN, RASAL1, RD3, REEP4, REP15, RETN, RHPN1, RIN3, RNASE1, ROPN1L, RUNX3, SERPINE1, SH2D1B, SH2D4A, SIPA1L3, SIRPA, SKA2, SLC25A22, SLC45A2, SLC47A1, SOD3, SPATA32, SPHK1, SPRR3, SRD5A2, STMN2, STX1B, TBATA, TCEAL3, TFF2, TFF3, THEM5, TIAM1, TIAM2, TIGIT, TLR2, TMEM125, TNNI3, TNP1, TRH, TRIM9, TTLL9, TUBAL3, ULBP3, USP2, VGLL1, WFS1, WNT5B, XIRP1, ZIM3, ZNF33B
Column: srep39398-s3.xls-DownGene2GO-QueryID; srep39398-s3.xls-DownGO2Gene-QueryID
Caption: Supplementary Table S3

Genes (159): A1BG, ACMSD, ADAMTS5, AGR2, AJAP1, ALOX12, AMH, AQP4, AQP9, ARL11, ARL5C, ASCL3, BCL3, BHMT, BST1, CAV1, CBX8, CCL25, CCL27, CCR9, CD1A, CD84, CDH12, CDHR3, CDKN2B, CDKN3, CDSN, CLPS, CLSTN2, COL4A2, COLGALT2, CREB3L1, CREB5, CSRNP1, CTF1, CYB5A, DEFB123, DHCR7, DOCK3, EDN2, EGR2, ENTPD3, FABP4, FAIM2, FCER2, FGF22, FHIT, FOSL1, FSTL3, FUCA2, GADD45G, GAPT, GFI1B, GJB4, GLIS2, GPRC5A, GREM1, GSTA1, HCN2, HIPK2, HMGA1, HSD17B1, HSD17B14, HTRA3, IDO2, IGSF5, IHH, IL17RB, IL20RB, IL6, KATNAL2, KCNIP1, KCNRG, KCTD14, KLK13, KLRC2, KRT5, KRT86, LRRC23, MAPK13, MAPK8IP1, MCIDAS, MED25, MGARP, MT1E, MUSK, NAV2, NDST4, NEFM, NMRK2, NSUN4, OTOA, PACS2, PACSIN1, PCP4, PEX5L, PF4, PIM2, PLA2G1B, PLB1, PLPP7, POPDC1, POPDC2, POU6F2, PPARD, PRDM12, PRSS37, QRFP, RAPSN, RASAL1, RD3, REEP4, REP15, RETN, RHPN1, RIN3, RNASE1, ROPN1L, RUNX3, SERPINE1, SH2D1B, SH2D4A, SIPA1L3, SIRPA, SKA2, SLC25A22, SLC45A2, SLC47A1, SOD3, SPATA32, SPHK1, SPRR3, SRD5A2, STMN2, STX1B, TBATA, TCEAL3, TFF2, TFF3, THEM5, TIAM1, TIAM2, TIGIT, TLR2, TMEM125, TNNI3, TNP1, TRH, TRIM9, TTLL9, TUBAL3, ULBP3, USP2, VGLL1, WFS1, WNT5B, XIRP1, ZIM3, ZNF33B
Column: srep39398-s3.xls-DownGene2GO-QuerySymbol; srep39398-s3.xls-DownGO2Gene-Symbol
Caption: Supplementary Table S3

Genes (200): A1BG, ABCC4, ACMSD, ADAMTS5, AGR2, AJAP1, ALOX12, AMH, AQP4, AQP9, ARL11, ARL5C, ASCL3, BCL3, BHMT, BST1, C22orf23, CAV1, CBX8, CCL25, CCL27, CCL3, CCL3L3, CCR9, CD1A, CD300C, CD84, CDH12, CDHR3, CDKN2B, CDKN3, CDSN, CLPS, CLSTN2, CNTFR, COL4A2, COLGALT2, CREB3L1, CREB5, CSRNP1, CTF1, CTSG, CYB5A, CYCS, CYP4B1, D2HGDH, DEFB123, DHCR7, DOCK3, EDN2, EGR2, EN1, ENTPD3, ERG28, ERH, FABP4, FAIM2, FCAR, FCER2, FGF22, FHIT, FOSL1, FSTL3, FUCA2, FXYD2, GADD45G, GAPT, GFI1B, GJB4, GLIS2, GPRC5A, GREM1, GSTA1, H1-6, H2BW1, H3-3B, HCN2, HIPK2, HMGA1, HMGN1, HSBP1, HSD17B1, HSD17B14, HTRA3, IDO2, IFNA14, IFNW1, IGSF5, IHH, IL17RB, IL20RB, IL6, KATNAL2, KCNIP1, KCNRG, KCTD14, KIR3DL1, KLK13, KLRC1, KRT5, KRT86, LRRC23, MAPK13, MAPK8IP1, MCIDAS, MED25, MGARP, MT1E, MUSK, MYL9, NAV2, NDST4, NEFM, NMRK2, NSUN4, OLR1, OR10G9, OR2M2, OR4F3, OR52D1, OR6N1, OR8H3, OTOA, PACS2, PACSIN1, PCP4, PEX5L, PF4, PIM2, PLA2G1B, PLB1, PLPP7, POLR3F, POPDC1, POPDC2, POU6F2, PPARD, PRDM12, PRSS37, QRFP, RAPSN, RASAL1, RD3, REEP4, REP15, RETN, RHPN1, RIN3, RIPPLY3, RNASE1, RNASE6, ROPN1L, RPL22L1, RUNX3, SERPINE1, SH2D1B, SH2D4A, SIPA1L3, SIRPA, SKA2, SLC25A22, SLC45A2, SLC47A1, SNU13, SOD3, SPATA32, SPHK1, SPRR3, SRD5A2, SSU72, STMN2, STX1B, SYT5, TBATA, TCEAL3, TFF2, TFF3, THEM5, TIAM1, TIAM2, TIGIT, TLR2, TM7SF2, TMEM125, TNNI3, TNP1, TRH, TRIM9, TTLL9, TUBAL3, UBTFL1, ULBP3, UQCRH, USP2, VGLL1, WFS1, WNT5B, XIRP1, ZIM3, ZNF33B
Column: srep39398-s3.xls-DownGene2GO-SubjectSymbol
Caption: Supplementary Table S3

Genes (81): ADAMDEC1, AGTR1, AIMP1, AK5, AKAP7, AKR1C3, AKR1E2, AMPH, ANGPT1, ASIP, ASPA, ATP6V0D2, BTG4, CA5A, CCL17, CCL7, CDC26, CDH7, CDKN1C, CEP70, CER1, CHL1, CRYM, CTTNBP2, CXCL14, DNAJC8, FGB, GCG, GNB3, HINT1, HOXA10, HOXA9, HUS1, IDO1, IFI44L, IFT74, KRTDAP, LARP7, LMO3, LUC7L3, LYZ, MAMDC2, MMP13, MNS1, MT-ND6, NPPA, NPVF, NTF4, P2RY13, PBLD, POLR3G, PPP1R17, PTN, RAB39A, RABGGTB, RAD51C, RPS6KC1, RSPO3, RTL1, RXFP3, SLC25A14, SLPI, SNCA, SNRPD1, SOCS1, TAC3, TCAP, TESC, TEX14, TLR8, TMEM161A, TMEM37, TMSB15B, TNFAIP6, TNFRSF13C, TRIM24, UPF3B, VNN1, ZNF300, ZNF660, ZP3
Column: srep39398-s3.xls-UpGene2GO-QueryID; srep39398-s3.xls-UpGene2GO-QuerySymbol; srep39398-s3.xls-UpGO2Gene-QueryID; srep39398-s3.xls-UpGO2Gene-Symbol
Caption: Supplementary Table S3

Genes (106): ADAMDEC1, AGTR1, AIMP1, AK5, AKAP7, AKR1C1, AKR1E2, AMPH, ANGPT1, ART5, ASIP, ASPA, ATP5MF, ATP6V0D2, BSPH1, BTG4, C19orf12, CA5A, CCL17, CCL3L3, CDC26, CDH7, CDKN1C, CEP70, CER1, CHL1, CHRNA7, CISD1, CRYM, CTTNBP2, CXCL14, CXCL2, DBI, DNAJC8, DNTTIP2, FAU, FGB, GCG, GIMAP7, GLUD1, GNB3, GZMB, H2BC1, HINT1, HOXA10, HOXA9, HUS1, IDO1, IFI16, IFI44L, IFT74, KRTDAP, LARP7, LMO3, LUC7L3, LYZ, MAMDC2, MMP13, MNS1, MT-ND6, NASP, NPPA, NPVF, NTF4, P2RY13, PAGE4, PBLD, PENK, POLR3G, PPP1R17, PTN, RAB39A, RABGGTB, RAD51C, RAN, RIDA, RPL6, RPS15A, RPS3A, RPS6KC1, RSPO3, RTL1, RXFP3, SLC25A14, SLC7A5, SLPI, SNCA, SNRPD1, SOCS1, TAC3, TARDBP, TCAP, TESC, TEX14, TLR8, TMEM161A, TMEM37, TMSB15A, TNFAIP6, TNFRSF13C, TRIM24, UPF3B, VNN1, ZNF300, ZNF660, ZP3
Column: srep39398-s3.xls-UpGene2GO-SubjectSymbol
Caption: Supplementary Table S3

Genes (372): A4GALT, AARD, ABCD1, ABHD1, ACAP3, ACMSD, ACRV1, ACSBG1, ADAM22, ADAMTS4, ADAMTSL2, ADCYAP1R1, ADGRB2, ADGRB3, AKAP5, ALDOB, ALOX12, ALPK2, AMH, ANGPT2, APOA2, APOBEC2, APOL5, ARHGEF19, ARID3C, ASB3, ASB4, ASGR1, ASIC3, ASPNAT, ASS1, AWAT1, B3GAT1, B4GALNT2, BAAT, BARHL1, BDNF, BHLHE22, BST1, CA5A, CABP2, CACNA1G, CACNB2, CADM2, CALCA, CALHM3, CALY, CAPN6, CASP14, CBX8, CCL17, CCND1, CCR7, CD28, CD84, CD96, CDC42BPG, CDC45, CDH20, CDH9, CDK18, CERS3, CETN1, CFLAR, CHAC1, CHGA, CHRNA2, CHRNA3, CHST2, CITED4, CLEC1B, CLEC6A, CNMD, CNN1, CNTN4, COL13A1, COL27A1, COL9A3, COLEC11, COLQ, CRH, CRISP1, CRNN, CRYAA, CSRNP1, CST6, CTCFL, CTNND2, CWF19L1, CXCL9, CYP17A1, CYP1A1, DAO, DAXX, DBN1, DCAKD, DES, DHODH, DIRAS1, DNAJB1, DNAJB5, DNASE1L3, DPEP2, DPP10, DPP6, DRAXIN, DUSP16, DUSP2, DUSP9, EDDM3B, EFNA2, EFS, EGR1, EGR2, ELSPBP1, EME2, ERF, EVI5L, FABP12, FABP7, FAIM2, FBXL19, FCGR1A, FCRLA, FGF16, FHIT, FMO1, FOS, FOSB, FOXA3, FOXB1, FOXO4, FOXS1, FST, FUCA2, GBGT1, GBX2, GCNT7, GDPD2, GFAP, GFRA3, GLI1, GOLT1A, GPR26, GPSM1, GREM1, GRIK3, GRIP1, GRP, GSTA1, HAO2, HBZ, HDGF, HEMK1, HERC6, HMGCS2, HOXD3, HRH2, HS3ST2, HSD17B1, HSPA1A, HSPA6, HTR4, IDO1, IFI6, IFIT1, IHH, IL17RB, IL21, IL22RA1, IL38, IL6, ING1, INHBA, INHBB, ITGBL1, JPH2, JPH4, JUND, KCNC2, KCNC4, KCNE5, KCNIP1, KCNK16, KCNQ4, KCTD17, KIF7, KLK11, KLK13, KLK6, KMT5C, KRT71, KRT77, KRTAP1-1, LARGE2, LGALS4, LGALS7B, LIN28A, LIPG, LIPN, LMOD1, LTB4R, LY6E, LY6G5B, LY86, MAB21L2, MAP7D2, MAPK8IP1, MARVELD1, MDFI, MESP2, METRN, MGARP, MGAT4C, MGLL, MOBP, MOS, MPPED1, MPZ, MRGPRF, MTSS2, MX1, MX2, MYCN, MYL4, NCCRP1, NECAB3, NEFM, NEGR1, NELFA, NELL1, NEUROD4, NGFR, NIPAL1, NOC4L, NOX1, NPM2, NPPC, NPTX2, NR1I2, NR4A1, NR4A3, NRBP2, NRK, NTS, NYAP1, OAS2, ODAM, ONECUT1, OPN4, OSM, OTOR, OTOS, OTUD6A, OTX2, PALM, PAX5, PDE4B, PDE6H, PDZK1, PELP1, PEX5L, PGF, PHGDH, PKNOX2, PLA2G4B, PLA2G5, PNMT, PODXL2, POFUT1, POPDC2, POU2F3, POU3F2, PPP1R15A, PPP1R1A, PPP1R1B, PPP1R26, PPP2R5B, PROP1, PRRT2, PRSS16, PRSS50, PTGIR, PTP4A3, PTPN3, PYY, RAB35, RAX, RBP2, RCOR2, RD3, RESP18, RET, RHOF, RIPPLY1, RNF112, RSAD2, RSPO4, RTP4, SCN10A, SEMA3B, SFTPB, SH2D1B, SH2D4A, SHB, SHISA3, SIK1, SIX3, SKOR1, SLC26A3, SLC26A5, SLC26A9, SLC38A11, SLC38A5, SLC4A3, SLC6A17, SLC6A20, SLC9A5, SLCO1A2, SNAPC4, SOCS3, SOST, SOX9, SPP2, SPRR1B, STON2, STX1B, STYK1, SULT1C2, SURF6, SV2A, SYCE3, SYK, SYNM, SYT15, SYT2, TCEAL7, TDP2, TENM2, TEP1, TFAP2D, TFF2, TGM6, TLE2, TLL2, TLX1, TMEM106A, TMEM233, TMPRSS4, TNFRSF17, TNNI3, TNP1, TNP2, TPPP, TRIB2, TSHB, TSPAN17, TTYH1, TUB, U2AF2, UCN2, UHRF1, VGF, VGLL3, WNT5B, YBX2, ZDHHC7, ZIC5, ZNF217, ZNF33B, ZNF366, ZNF467
Column: srep39398-s2.xls-DownGene2GO-QueryID; srep39398-s2.xls-DownGO2Gene-QueryID
Caption: Supplementary Table S2

Genes (372): A4GALT, AARD, ABCD1, ABHD1, ACAP3, ACMSD, ACRV1, ACSBG1, ADAM22, ADAMTS4, ADAMTSL2, ADCYAP1R1, ADGRB2, ADGRB3, AKAP5, ALDOB, ALOX12, ALPK2, AMH, ANGPT2, APOA2, APOBEC2, APOL5, ARHGEF19, ARID3C, ASB3, ASB4, ASGR1, ASIC3, ASPNAT, ASS1, AWAT1, B3GAT1, B4GALNT2, BAAT, BARHL1, BDNF, BHLHE22, BST1, CA5A, CABP2, CACNA1G, CACNB2, CADM2, CALCA, CALHM3, CALY, CAPN6, CASP14, CBX8, CCL17, CCND1, CCR7, CD28, CD84, CD96, CDC42BPG, CDC45, CDH20, CDH9, CDK18, CERS3, CETN1, CFLAR, CHAC1, CHGA, CHRNA2, CHRNA3, CHST2, CITED4, CLEC1B, CLEC6A, CNMD, CNN1, CNTN4, COL13A1, COL27A1, COL9A3, COLEC11, COLQ, CRH, CRISP1, CRNN, CRYAA, CSRNP1, CST6, CTCFL, CTNND2, CWF19L1, CXCL9, CYP17A1, CYP1A1, DAO, DAXX, DBN1, DCAKD, DES, DHODH, DIRAS1, DNAJB1, DNAJB5, DNASE1L3, DPEP2, DPP10, DPP6, DRAXIN, DUSP16, DUSP2, DUSP9, EDDM3B, EFNA2, EFS, EGR1, EGR2, ELSPBP1, EME2, ERF, EVI5L, FABP12, FABP7, FAIM2, FBXL19, FCGR1A, FCRLA, FGF16, FHIT, FMO1, FOS, FOSB, FOXA3, FOXB1, FOXO4, FOXS1, FST, FUCA2, GADD45G, GBGT1, GBX2, GCNT7, GDPD2, GFAP, GFRA3, GLI1, GOLT1A, GPR26, GPSM1, GREM1, GRIK3, GRIP1, GRP, GSTA1, HAO2, HBZ, HDGF, HEMK1, HERC6, HMGCS2, HOXD3, HRH2, HS3ST2, HSD17B1, HSPA6, HTR4, IDO1, IFI6, IFIT1, IHH, IL17RB, IL21, IL22RA1, IL38, IL6, ING1, INHBA, INHBB, ITGBL1, JPH2, JPH4, JUND, KCNC2, KCNC4, KCNE5, KCNIP1, KCNK16, KCNQ4, KCTD17, KIF7, KLK11, KLK13, KLK6, KMT5C, KRT71, KRT77, KRTAP1-1, LARGE2, LGALS4, LGALS7B, LIN28A, LIPG, LIPN, LMOD1, LTB4R, LY6E, LY6G5B, LY86, MAB21L2, MAP7D2, MAPK8IP1, MARVELD1, MDFI, MESP2, METRN, MGARP, MGAT4C, MGLL, MOBP, MOS, MPPED1, MPZ, MRGPRF, MTSS2, MX1, MX2, MYCN, MYL4, NCCRP1, NECAB3, NEFM, NEGR1, NELFA, NELL1, NEUROD4, NGFR, NIPAL1, NOC4L, NOX1, NPM2, NPPC, NPTX2, NR1I2, NR4A1, NR4A3, NRBP2, NRK, NTS, NYAP1, OAS2, ODAM, ONECUT1, OPN4, OSM, OTOR, OTOS, OTUD6A, OTX2, PALM, PAX5, PDE4B, PDE6H, PDZK1, PELP1, PEX5L, PGF, PHGDH, PKNOX2, PLA2G4B, PLA2G5, PNMT, PODXL2, POFUT1, POPDC2, POU2F3, POU3F2, PPP1R15A, PPP1R1A, PPP1R1B, PPP1R26, PPP2R5B, PROP1, PRRT2, PRSS16, PRSS50, PTGIR, PTP4A3, PTPN3, PYY, RAB35, RAX, RBP2, RCOR2, RD3, RESP18, RET, RHOF, RIPPLY1, RNF112, RSAD2, RSPO4, RTP4, SCN10A, SEMA3B, SFTPB, SH2D1B, SH2D4A, SHB, SHISA3, SIK1, SIX3, SKOR1, SLC26A3, SLC26A5, SLC26A9, SLC38A11, SLC38A5, SLC4A3, SLC6A17, SLC6A20, SLC9A5, SLCO1A2, SNAPC4, SOCS3, SOST, SOX9, SPP2, SPRR1B, STON2, STX1B, STYK1, SULT1C2, SURF6, SV2A, SYCE3, SYK, SYNM, SYT15, SYT2, TCEAL7, TDP2, TENM2, TEP1, TFAP2D, TFF2, TGM6, TLE2, TLL2, TLX1, TMEM106A, TMEM233, TMPRSS4, TNFRSF17, TNNI3, TNP1, TNP2, TPPP, TRIB2, TSHB, TSPAN17, TTYH1, TUB, U2AF2, UCN2, UHRF1, VGF, VGLL3, WNT5B, YBX2, ZDHHC7, ZIC5, ZNF217, ZNF33B, ZNF366, ZNF467
Column: srep39398-s2.xls-DownGene2GO-QuerySymbol; srep39398-s2.xls-DownGO2Gene-Symbol
Caption: Supplementary Table S2

Paper: PMC5159859 (part 1 of 4)
